Paper: PMC4688995
Source: Rummagene, which extracts columns of genes from supplementary tables. Genes are given as human symbols even where the study used another organism, and not in the table's order.

Column: 13287_2015_Article_223.nxml--Unnamed_0
Caption: on MSC osteogenic differentiation, proteins found in DOC and water matrix were compared through **2**  Identities of Proteins from "Pick List"CYTOPLASMALDH1B1AKR1C1ATP5A1ATP5BCKAP4ENO1ENO3EIF3BFHHSP90B1HSPB1HSPD1HSPA5IKIPPRDX1P4HBPSMD13PDIA3PDIA6PDHBPKM2SOD2TUBA1AECMCOL6A3EFEMP2EMILIN1HTRA1TGFBIPMANXA2ANXA6FN1FLOT1NULMNA
Genes (36): AKR1C1 ALDH1B1 ANXA2 ANXA6 ATP5F1A ATP5F1B CKAP4 COL6A3 EFEMP2 EIF3B EMILIN1 ENO1 ENO3 FH FLOT1 FN1 HSP90B1 HSPA5 HSPB1 HSPD1 HTRA1 IKBIP LMNA MMRN1 P4HB PDHB PDIA3 PDIA6 PKM PRB1 PRDX1 PSMA1 PSMD13 SOD2 TGFBI TUBA1A

Column: 13287_2015_223_MOESM8_ESM.docx-0-Symbol
Genes (34): ADAMTS4 ANGPTL1 ANXA1 ANXA2 ANXA6 COL6A1 COL6A2 COL6A3 COL7A1 EFEMP2 EMILIN1 ERBB2 FERMT2 FLOT1 FN1 GCNT1 GFRA2 GNB2 HTRA1 ITGAE ITGB6 ITGB8 LRG1 LTBP2 MGP PARVA RPL17 RUNX2 SLC2A4 SNAI2 TGFB1 TGFBI TP53 TPSB2
